Paper: PMC12628841
Source: Rummagene, which extracts columns of genes from supplementary tables. Genes are given as human symbols even where the study used another organism, and not in the table's order.

Column: ott-18-1281.nxml-Table_1-Gene
Genes (11): KRAS FTH1 PIK3CA TP53 BRAF GAPDH EGFR GPX4 ACSL4 SLC7A11 NRAS
